Paper: PMC10337271
Source: Rummagene, which extracts columns of genes from supplementary tables. Genes are given as human symbols even where the study used another organism, and not in the table's order.

Column: MGG3-11-e2163-s001.xls-Table_S1-Unnamed_1
Caption: with variants spanning 30 genes. Detailed information is given in Figure 2 and Table **S1**  Table S1. Detailed information of the 87 diagnostic variants identified in 70 probands. (XLS)  Click here for additional data file
Genes (30): ACE, ADCY10, AGXT, ANLN, CFH, CFHR5, CLCN5, CNKSR2, COL4A3, COL4A4, COL4A5, COQ8B, ERCC6, G6PD, GHRHR, GJB2, LDB3, LMX1B, NPHP1, NPHS1, OCRL, PAX2, PKD1, RIPOR2, SLC12A3, SLC34A1, SLC5A2, SMARCAL1, WAS, WT1
